Paper: PMC3650572
Gene lists read by software from the paper's tables and supplementary files (Rummagene). Names were converted to human gene symbols, whatever the organism studied; row order is not kept.

Column: ott-6-471.nxml--SSTR_subtype
Caption: efficacy on different receptors (Table 1), and receptors are varyingly concentrated in specific tissues (**Table 2**)  Localization of receptor subtypes7,8SSTR1SSTR2SSTR3SSTR4SSTR5
Genes (5): SSTR1 SSTR2 SSTR3 SSTR4 SSTR5
